Gene lists read by software from the paper's tables and supplementary files (Rummagene). Names were converted to human gene symbols, whatever the organism studied; row order is not kept.

Genes (5): ATP5PF, F2, F3, F5, F7
Column: pharmaceutics-13-01762.nxml--Corresponding_FGF-2_Sample_ID
Caption: description, the vehicles and corresponding FGF-2 samples are identified by specific IDs provided in **Table 3**  Identification key for blank vehicles and corresponding FGF-2 solutions (770 ng/mL) prepared using the vehicleF1F2F3F4F5F6F7

Paper: PMC8624598
